Paper: PMC10901020
Source: Rummagene, which extracts columns of genes from supplementary tables. Genes are given as human symbols even where the study used another organism, and not in the table's order.

Column: main.nxml-Table_2-Parameter_1
Genes (15): RPS26, RPS29, RPS19, RPS18, RPS25, RPS27, RPS16, RPS20, RPS15, RPS24, RPS13, RPS28, RPS21, RPS17, RPS23
